Paper: PMC12263816
Source: Rummagene, which extracts columns of genes from supplementary tables. Genes are given as human symbols even where the study used another organism, and not in the table's order.

Column: 210_2025_Article_3834.nxml-Table_2-Target_gene_short_name
Genes (13): TERT, PPARG, ERBB2, KIT, MAP2K1, AR, SRC, ESR1, EGFR, PIK3CA, ALK, MTOR, MET
